Paper: PMC12800057
Source: Rummagene, which extracts columns of genes from supplementary tables. Genes are given as human symbols even where the study used another organism, and not in the table's order.

Column: 41531_2025_1228_MOESM1_ESM.pdf-1-mRNA_target
Genes (12): BBC3 CCL2 CXCL1 CXCL10 CXCL2 GAPDH IL10 IL6 MX1 TLR2 TLR4 TREM2
